Source: Rummagene, which extracts columns of genes from supplementary tables. Genes are given as human symbols even where the study used another organism, and not in the table's order.

Genes (112): ACYP1 ANAPC15 ARID4A ARL3 ARMCX1 ARMCX2 ARMCX5 ATP2A2 ATP2B1 ATP5F1A ATP5F1D ATP6AP1 AURKAIP1 BCL7A BLOC1S1 C12orf57 CA11 CAMK2N1 CCDC66 CCNI CFAP36 CLTB CLTC COX5A COX6A1 CPE CXXC5 DCTN3 DCXR DYNLRB1 EBNA1BP2 EDF1 ETV5 FBXW7 FEZ1 FKBP1B FKBP3 FKBP8 FOS GLS GOT1 GPRASP2 GTF2A1 HK1 ID4 IDH3G IP6K2 IRF2BPL KHDRBS3 KIF3A KIFAP3 KLHL2 LGI1 LIN7B LMO4 MACROD1 MAP2K1 MAP9 MARCKS MDH1 ME1 MID1IP1 MMD MRPS18A NAV1 NCKAP1 NDFIP1 NDUFA12 NDUFB2 NDUFS2 NDUFS8 NFU1 NME1 NOC4L NTHL1 OLFM1 OPA1 PEG3 PFN2 PPP1R9A PTPRD PURA RAB30 REEP2 RTCA S100A1 SCHIP1 SIRPA SLC12A2 SLC4A3 SMARCA1 SMYD2 SNAP25 SNRPB SNX3 SORL1 SPARCL1 SPP1 STARD3NL SUGP2 TCEA2 TCF4 TIMM23 TMEFF2 TMEM147 TRIM37 TUBA4A UQCRQ WASF1 YIF1B YWHAB ZMYND11
Column: 1471-2180-9-246-S1.DOC-0-Unigene_Symbol
Caption: are up-regulated in common between the two tissues and are listed in Additional file **1**  Additional file 1Pig gene homologues up-regulated in both tissues (brain and lung) by wild type PRV infection. The data provided represent the Pig gene homologues up-regulated in both tissues (brain and lung) by wild type PRV infection  Click here for file

Genes (6): AKT1 CDC42 LY96 PIK3R1 PSMD2 SERPINE1
Column: 1471-2180-9-246.nxml--Unnamed_0
Caption: selected genes were obtained from GenBank, and the primer information is shown in table **1**  validation of array data by real-time PCRGene namePSMD2AKT1CDC42LY96PIK3R1SERPINE1

Genes (150): ACP1 ACSL6 ACVR1 ACVR2A ADIPOR1 AIFM1 AKT1 ANAPC10 ANAPC2 APC APLP1 ATG3 ATP2A2 ATP2B1 ATR BET1 BLNK BMAL1 BMP4 BMPR2 BUB1 CACNA2D3 CACNB4 CACNG3 CALM3 CAMK2D CCNB1 CCNH CD36 CDC16 CDC42 CDH2 CDK4 CDK7 CFL2 CLDN10 CLDN7 CLTA CLTB CLTC CNTN1 COL5A2 CPE CREB1 CSK CSNK2A2 CTNNB1 CUL2 DCTN1 DUSP14 DUSP6 EIF4B EIF4E2 ELOC EPHA4 FBXW7 FCER1G FOS GABARAP GAD1 GADD45A GNAI2 GNG12 GOSR2 GPR37 GSK3B HDAC2 HIF1A HRAS HSPB2 HSPD1 ID2 ID3 ID4 IDE IL18 IL21 ILK ITGB1 JAK1 KCNB1 LAMA2 LAMB1 LAMTOR3 LCP2 LMO7 LRP6 MAP2K1 MAP3K3 MAP3K4 MAPKAPK5 MAX MCM7 MSH6 MYC NCAM1 NCKAP1 NECTIN3 NEFH NEFL NEFM NFE2L2 NFYB NTN1 PCNA PDIA3 PDPK1 PFN1 PFN2 PIAS4 PITX2 PLXNC1 PMCH PPID PPM1B PPP1CC PPP2CA PPP2CB PPP2R2A PPP3CA PRKACA PRKCH PTPN6 PYGL RAC1 RAP1A RBX1 RHOQ RPS6KA1 RPS6KA3 SERPINE1 SNAP25 SPP1 SPRY2 SSR4 SST STAT1 TAB2 THBS4 TJP1 TUBA4A UBE2D2 UBE2D3 UBE2E3 UBR5 VAMP4 VAPA WASF1 WWP1 YWHAB
Column: 1471-2180-9-246-S2.DOC-0-Gene_Symbol
Caption: to be related to decreased cellular immune responses following wild type infection. Additional file **2**  Additional file 2Pathways of pig gene homologues regulated in brain and lung tissues by wild type PRV infection. Data represents the pathways of pig gene homologues regulated in brain and lung tissues by wild type PRV infection  Click here for file

Paper: PMC2793263
